Paper: PMC8202205 (part 5 of 10)
Gene lists read by software from the paper's tables and supplementary files (Rummagene). Names were converted to human gene symbols, whatever the organism studied; row order is not kept.

Column: NIHMS1706275-supplement-Table_S1.xlsx-Mesend_D2_GATA6-dependent-ENSEMBL
Caption: the differentiation process by an assay for transposase accessible chromatin with high-throughput sequencing (ATAC-seq) (**Table S1**)
Genes (1998): AACS, AADAT, AAGAB, ABCB5, ABCC1, ABCG1, ABHD2, ABI3BP, ABLIM2, ABRA, ACACA, ACBD3, ACO1, ACSL6, ACSS1, ACTBL2, ACTL7B, ACTL8, ACTR3B, ACVR2A, ADAM15, ADAM18, ADAM23, ADAM29, ADAM33, ADAM9, ADAMTS17, ADAMTS5, ADAMTSL1, ADAMTSL2, ADARB2, ADCK1, ADCY1, ADCY2, ADCY8, ADCYAP1R1, ADD1, ADGRA2, ADGRA3, ADGRB3, ADGRD1, ADGRL2, ADGRL3, ADGRL4, ADH7, ADHFE1, ADRA1B, ADRA2A, AFAP1L2, AFF2, AGAP1, AGAP3, AGBL4, AGMO, AGO2, AGPAT3, AGTPBP1, AGTR1, AIG1, AIMP1, AIRIM, AJAP1, AKAIN1, AKAP12, AKAP19, AKIP1, ALDH8A1, ALG10B, ALG14, ALOX5AP, ALPI, ALPP, AMER1, AMOT, ANGPT2, ANK3, ANKMY2, ANKRD33B, ANKRD44, ANKRD50, ANKRD7, ANO1, ANO4, ANO5, AP1S2, AP3B1, APAF1, APC, APOB, APP, ARAP2, ARB2A, ARG1, ARHGAP10, ARHGAP15, ARHGAP18, ARHGAP22, ARHGAP23, ARHGAP26, ARHGAP35, ARHGAP42, ARHGAP6, ARHGEF10L, ARHGEF28, ARHGEF3, ARHGEF37, ARID1B, ARID3B, ARL5A, ARL5B, ARL6, ARL6IP6, ARMCX6, ARRDC3, ARTN, ASB16, ASB7, ASCL1, ASIC1, ASPRV1, ASXL3, ASZ1, ATF7IP, ATG7, ATIC, ATP10B, ATP23, ATP2B4, ATP5MC3, ATP5PD, ATP6V0A1, ATP6V1E2, ATP6V1G3, ATP9B, ATRNL1, ATXN1, AUTS2, AXIN2, AZIN1, B3GALT1, B3GALT2, BARHL1, BARHL2, BATF3, BBOX1, BBS9, BBX, BCAT1, BCHE, BCL11B, BCL2L11, BCOR, BDH1, BDNF, BEND3, BEND5, BET1, BFSP2, BHLHA9, BICD1, BICD2, BMP2, BMP2K, BMP3, BMPER, BNC2, BOD1, BPNT2, BRDT, BRINP1, BRINP2, BRINP3, BRIP1, BTBD16, BTBD3, BTBD9, BTG2, BTNL8, BUB3, BUD13, BZW2, C11orf42, C11orf87, C11orf91, C14orf180, C16orf86, C19orf44, C1D, C1QB, C1QTNF7, C1orf53, C4orf33, C7orf33, C8orf89, C9orf72, CA10, CABLES1, CABS1, CABYR, CACNA1A, CACNA1C, CACNA1D, CACNA2D3, CACNB4, CACNG5, CADM1, CADM2, CADPS2, CALD1, CALN1, CAMK2A, CAMK2D, CAMK4, CAMTA1, CAP2, CAPN13, CAPN6, CAPN8, CAPZA2, CARD11, CARD18, CAST, CASZ1, CBFA2T2, CBLB, CBLN2, CBLN4, CBR1, CBR4, CBX6, CBY2, CCDC102B, CCDC125, CCDC148, CCDC175, CCDC190, CCDC196, CCDC33, CCDC59, CCDC68, CCDC71L, CCDC80, CCDC85A, CCDC88B, CCDC88C, CCDC90B, CCNG1, CCNH, CCNJL, CCNY, CCR2, CCR4, CCSER1, CCSER2, CCT6B, CD101, CD180, CD200, CD200R1L, CD22, CD226, CD247, CD276, CD36, CD83, CD96, CDC14A, CDC16, CDC40, CDC7, CDCA2, CDCA7L, CDCP1, CDH10, CDH11, CDH13, CDH18, CDH2, CDH20, CDH23, CDH7, CDH8, CDIP1, CDK14, CDK15, CDK18, CDK6, CDKAL1, CDKN3, CDRT15L2, CEL, CEMIP2, CENPC, CENPW, CEP128, CEP135, CEP152, CEP164, CEP44, CERS6, CES1, CFAP144, CFAP20DC, CFAP221, CFAP46, CFAP61, CFAP69, CFAP95, CFHR2, CGGBP1, CH25H, CHD9, CHI3L2, CHIT1, CHL1, CHODL, CHRM3, CHRNA4, CHST14, CHSY3, CIBAR1, CIMAP3, CIT, CKM, CKS2, CLDN18, CLDN19, CLDN2, CLDN23, CLEC16A, CLEC3A, CLEC4D, CLINT1, CLMN, CLNK, CLSTN2, CLVS1, CLVS2, CLXN, CMKLR1, CNBD1, CNGA4, CNKSR2, CNNM1, CNOT6L, CNTN4, CNTN5, CNTNAP2, CNTNAP4, CNTNAP5, COBLL1, COL11A1, COL13A1, COL22A1, COL23A1, COL24A1, COL6A5, CORIN, COX7A1, COXFA4, CPA5, CPED1, CPLANE1, CPN1, CPN2, CPNE4, CPNE5, CPO, CPT1A, CRABP1, CRB1, CRB2, CRBN, CRCT1, CREB5, CRISP3, CRNN, CRTAC1, CRYAA, CRYBG1, CSF3R, CSMD1, CSMD2, CSMD3, CSNK1G3, CST2, CST8, CT47B1, CTAG1B, CTDSPL, CTH, CTIF, CTLA4, CTNNA2, CTSC, CTSH, CTSO, CTTN, CTTNBP2, CUBN, CUL3, CUL9, CUX1, CWC22, CWC27, CXCL12, CXCR4, CXCR5, CXXC4, CYCS, CYGB, CYLC2, CYP26A1, CYP26B1, CYP2C18, CYP2E1, CYP4V2, CYRIA, CYTH1, DAAM1, DACH1, DACH2, DACT2, DAGLA, DAOA, DAP, DAZL, DCC, DCHS2, DCLK3, DCN, DCTD, DCX, DDHD1, DDX10, DDX47, DDX53, DDX60L, DEK, DENND1A, DENND1B, DENND4C, DEPTOR, DET1, DGKB, DHFR2, DHODH, DIAPH3, DIDO1, DIS3L, DISP3, DKK2, DLG1, DLG2, DLG3, DLGAP1, DMAC1, DMBT1, DMD, DMRTB1, DNAH1, DNAH11, DNAH14, DNAH5, DNAH9, DNAJB6, DNAJC1, DNAJC10, DNAJC15, DNAJC5B, DNER, DNM3, DNMT3L, DOCK2, DOCK8, DOK5, DPP10, DPP4, DPP6, DPY19L1, DPY19L2, DPYD, DPYSL3, DRD3, DSCAM, DTHD1, DTNBP1, DUSP1, DUSP10, DUSP29, DYNC1I1, DYNC2H1, DYNLRB2, DYNLT2B, DYNLT5, DYRK1A, DYSF, EBF1, EBF2, ECE1, ECI2, EDEM3, EDIL3, EDN2, EDNRA, EEF1E1, EEF2KMT, EEPD1, EFCAB11, EFNA5, EFNB1, EGLN3, EIF3E, EIF3H, EIF3M, EIF4A2, EIF4G3, ELAC2, ELAPOR2, ELAVL4, ELOVL5, ELOVL6, EMC2, EMID1, EML1, EML4, EML6, EMP2, EMSY, ENOX1, ENPP1, ENTPD4, EOMES, EP400, EPB41L1, EPB41L3, EPHA4, EPHA6, EPHA7, EPHB1, EPN2, EPOP, EPS15L1, EPS8, ERBB4, ERCC6, ERCC6L2, ESR1, ESRRG, ETAA1, ETS1, ETV1, ETV3, EVC, EVC2, EVI5, EVL, EVX1, EXO1, EXOC1, EXT1, EXT2, EYA4, EYS, F3, FAAH2, FABP6, FAF1, FAM110B, FAM131C, FAM133A, FAM135B, FAM13C, FAM170A, FAM174B, FAM180A, FAM181B, FAM20A, FAM20B, FAM20C, FAM241A, FAM3D, FAM47A, FAM76B, FAM78B, FAM81A, FANCC, FANK1, FAT3, FBLN5, FBN1, FBN2, FBXO15, FBXO2, FBXO33, FBXO4, FBXO40, FCRL6, FEZ1, FGD2, FGD4, FGD6, FGF12, FGF14, FGF20, FGFR2, FGGY, FIBCD1, FIGN, FLRT3, FLT1, FMN2, FMNL2, FMOD, FNDC3A, FNDC3B, FOXA1, FOXC1, FOXD2, FOXL1, FOXO1, FOXP1, FRAS1, FSCB, FSHR, FSIP2, FSTL5, FTMT, FTO, FUT8, FUT9, FZD1, FZD8, GAB2, GABRG1, GABRG2, GABRG3, GABRP, GADL1, GAK, GALC, GALNT10, GALNT12, GALNT13, GALNT14, GALNT17, GALNTL6, GAP43, GARIN2, GARNL3, GASK1B, GATA3, GATA4, GATA5, GATAD2A, GATB, GBA3, GBE1, GBP3, GBP4, GBX2, GC, GCG, GCK, GCM1, GCNT1, GCNT2, GDF10, GDNF, GFRA1, GFRA2, GGPS1, GHITM, GHR, GINS3, GJA10, GJC3, GJD4, GLI2, GLI3, GLIS3, GLP2R, GLRB, GLT1D1, GLUD2, GLUL, GMNC, GNB4, GNG2, GOPC, GORAB, GP2, GPAT3, GPC5, GPER1, GPHN, GPR12, GPR137B, GPR139, GPR149, GPR158, GPR22, GPR37, GPR39, GPR45, GPRC6A, GPSM2, GRB10, GRB14, GRIA1, GRIA3, GRIK2, GRIK3, GRIK4, GRIN3A, GRM3, GRM4, GRM5, GRM7, GRP, GRXCR1, GSC, GSDMC, GSE1, GSG1L, GUCY1A1, GYG1, GYG2, GYPA, GYPC, H4C6, HAAO, HABP2, HACE1, HAO1, HAS2, HAVCR1, HDAC2, HDAC9, HDC, HDGFL1, HECTD2, HECW2, HELZ, HEMK2, HEPH, HES1, HHAT, HHIPL1, HHLA2, HINT1, HINT3, HIVEP2, HIVEP3, HMCN1, HMGA2, HNF1B, HNF4G, HOPX, HPN, HPS3, HRH2, HS3ST1, HS3ST2, HS3ST3A1, HS3ST5, HS6ST3, HSBP1, HSD17B4, HTATIP2, HTR1A, HTR1B, HTR2A, HTRA1, HUNK, IAPP, IBSP, ID4, IDH2, IDNK, IER5, IFFO2, IFT70B, IGFBP3, IGFBP7, IGSF10, IGSF21, IHO1, IKBKB, IKZF3, IL12A, IL12RB2, IL17D, IL18R1, IL1RAP, IL1RAPL1, IL26, IL34, IL5RA, IL7, IL7R, IMMP2L, IMPG1, IMPG2, INPP4B, INSC, INSIG2, INSL6, INTU, IPMK, IQSEC1, IRAK1BP1, IREB2, IRF2BPL, IRS4, IRX2, ISCA2, ISL1, ITGA1, ITGA5, ITGA9, ITGB8, ITGBL1, ITM2A, IZUMO1, JADE2, JAG1, JAKMIP1, JARID2, JCAD, JPH4, JRK, KATNAL1, KAZALD1, KAZN, KCNA1, KCNA4, KCNAB1, KCNB2, KCND2, KCNG1, KCNH1, KCNH5, KCNH7, KCNH8, KCNIP4, KCNJ15, KCNJ2, KCNJ3, KCNK5, KCNK9, KCNMA1, KCNMB3, KCNN2, KCNN3, KCNQ3, KCNS3, KCNT2, KCNV1, KCNV2, KCTD15, KCTD16, KCTD21, KCTD6, KDELR3, KDM4B, KDM4C, KDM5D, KDR, KHDRBS2, KHDRBS3, KIAA1217, KIAA1671, KIF13A, KIF13B, KIF14, KIF18B, KIF1B, KIF21A, KIF26A, KIF26B, KIF2B, KIF3C, KIF4B, KIRREL1, KL, KLF12, KLF4, KLF5, KLF6, KLHDC7A, KLHL14, KLHL29, KLHL32, KLHL36, KLHL6, KNDC1, KPLCE, KRTAP19-8, KY, LAMA2, LAMC2, LAMC3, LAMP5, LANCL2, LANCL3, LAPTM4B, LARGE1, LARS2, LBH, LCE2D, LCE3A, LCE5A, LCLAT1, LCORL, LDAH, LDLR, LDLRAD4, LEF1, LEMD2, LGI2, LGSN, LHCGR, LHFPL3, LHFPL7, LHX8, LIMCH1, LINGO1, LINGO2, LIPC, LMNB1, LMNTD1, LMO2, LMO3, LMO7, LNPK, LPP, LRATD1, LRATD2, LRFN5, LRIG3, LRP12, LRP8, LRPAP1, LRRC30, LRRC43, LRRC47, LRRC4C, LRRC55, LRRC56, LRRC7, LRRC74A, LRRFIP1, LRRN1, LRRN2, LRRN3, LRRN4, LRRTM3, LRRTM4, LRTM1, LSAMP, LSM14A, LSM6, LTB4R, LTBP1, LUZP2, LY9, LY96, LYPD1, LYRM4, LYZL4, MAB21L4, MACF1, MACROD2, MAD2L1, MAF, MAGEA10, MAGEA11, MAGEA4, MAGEB10, MAGEB16, MAGEB18, MAGI1, MAGI2, MAL2, MAN1C1, MANEA, MAP2, MAP2K6, MAP3K1, MAP3K4, MAP3K5, MAP4K4, MAP9, MAPK10, MAPK4, MAPKAP1, MARCHF1, MARCHF11, MARCKS, MARK1, MAST4, MAT2B, MB21D2, MBD3, MBL2, MBNL1, MBNL2, MCTP1, MCTP2, MDFIC, MDGA1, MDH1, MED30, MEF2C, MEGF11, MEIOC, MEIS1, MEIS2, MELTF, MEMO1, MESP1, MESP2, METTL15, METTL4, MEX3D, MGAM, MGARP, MGAT4C, MGAT5, MGST1, MGST2, MIB2, MICAL2, MICALL1, MICALL2, MIIP, MIS18BP1, MITF, MKI67, MKKS, MKNK2, MKRN1, MLF1, MLLT10, MLNR, MMADHC, MME, MMP16, MMRN1, MMUT, MN1, MOG, MPHOSPH6, MRAP2, MRGPRX1, MRO, MRPL15, MRPL44, MRPS18A, MRPS9, MSR1, MSX1, MTAP, MTARC2, MTBP, MTHFD2L, MTHFR, MTMR11, MTNR1B, MTUS1, MTX2, MX2, MXI1, MYCN, MYLK3, MYMK, MYO15B, MYO1H, MYO3B, MYOM2, MYT1L, MZT1, N4BP2, NAALADL2, NAB1, NAF1, NALCN, NALF1, NAP1L3, NARS2, NBAS, NCAM1, NCKAP5, NCOA4, NCOR2, NDFIP2, NDN, NDST3, NDST4, NDUFB5, NEDD1, NEDD4, NEDD9, NEFH, NEFL, NEGR1, NELFCD, NELL1, NELL2, NEO1, NEURL1B, NEUROD4, NEUROD6, NFAM1, NFIA, NFIB, NFIX, NFKB1, NHLRC3, NHS, NHSL1, NHSL3, NINJ2, NIPA1, NIPSNAP2, NKAIN2, NKD1, NKX2-5, NLGN1, NLGN4X, NLRC3, NMBR, NMNAT2, NMUR2, NOCT, NOD1, NOG, NOL4, NOVA1, NPSR1, NPTN, NPVF, NPY4R, NR1D2, NR1H4, NR2E3, NR2F1, NR3C1, NR4A2, NR5A2, NRCAM, NRG1, NRG3, NRG4, NRN1, NRP1, NRP2, NRSN1, NRXN1, NRXN3, NSMAF, NT5E, NTAN1, NTF3, NTM, NUBP1, NUDT7, NUMB, NUP133, NUP35, NUPR2, NXF1, NXPE2, NXPH1, NXPH2, NYAP2, NYX, OAF, OCSTAMP, ODAM, OLFM3, OLFM4, OLFML1, OPCML, OPRD1, OPRM1, OPTC, OR10AG1, OR10J5, OR14I1, OR1C1, OR4C13, OR4D9, OR52A5, OR5AS1, OR5K4, OR6B1, OR6S1, OR6Y1, OSBPL3, OSBPL8, OSR1, OTOGL, OTOL1, OTX2, OVOL2, OXCT1, OXNAD1, OXR1, P2RY1, P3H2, P3H3, PABPC4L, PABPN1, PACS1, PACSIN2, PADI4, PAK5, PALLD, PALMD, PAPPA2, PAPSS2, PAQR9, PARD3, PARD3B, PARL, PARN, PARP10, PARP15, PARPBP, PARVA, PAWR, PAX2, PAXIP1, PBOV1, PBX1, PCBD1, PCDH10, PCDH15, PCDH18, PCDH19, PCDH20, PCDH7, PCDH9, PCDHGB5, PCID2, PCLO, PCMTD1, PCNX2, PCSK2, PCSK5, PDE10A, PDE1A, PDE3B, PDE4B, PDE4D, PDE5A, PDE8A, PDE9A, PDGFRA, PDGFRL, PDHA1, PDHA2, PDHB, PDZD2, PDZRN4, PEBP4, PEX5L, PFKP, PGAP1, PGAP4, PGD, PGRMC2, PHAF1, PHF14, PHF2, PHF21B, PHF3, PHKB, PHLDA1, PHLDB2, PHYKPL, PICALM, PID1, PIGT, PIK3C2G, PIK3C3, PIK3CD, PIK3IP1, PIK3R1, PIK3R4, PJA1, PKDCC, PKHD1, PKN2, PLA1A, PLA2G4A, PLA2G4E, PLAG1, PLCB1, PLCB4, PLCE1, PLCL1, PLCXD3, PLD1, PLD5, PLEK2, PLEKHA5, PLEKHA6, PLEKHH2, PLET1, PLIN5, PLK4, PLN, PLOD2, PLP1, PLSCR1, PLSCR4, PLXNA1, PLXNA2, PLXNA4, PLXNC1, PML, PNMT, PNOC, PNPLA1, POC1A, PODXL, POFUT3, POM121L12, POT1, POTED, POU2AF2, POU2F1, POU3F2, POU5F1B, PPA2, PPARGC1A, PPFIA2, PPP1R12B, PPP1R14C, PPP1R1C, PPP1R7, PPP2R5C, PPP3CA, PPP3R2, PPP6R2, PRAG1, PRCD, PRDM1, PRDM12, PRDM5, PRDM9, PRELID2, PREX1, PRICKLE1, PRIM2, PRKACG, PRKAR1B, PRKCA, PRKCE, PRKCZ, PRKD1, PRMT2IP, PRMT6, PROK2, PROZ, PRPF18, PRPS2, PRR16, PRR20D, PRR32, PRRC2C, PRTFDC1, PSD2, PSD3, PSIP1, PSMB1, PSMB5, PSMD7, PSTPIP1, PTAFR, PTBP2, PTCHD4, PTDSS1, PTGER4, PTGES, PTGR3, PTH2R, PTK2, PTP4A3, PTPA, PTPN1, PTPN14, PTPN9, PTPRD, PTPRE, PTPRG, PTPRK, PTPRM, PTPRO, PTPRS, PTPRU, PTPRZ1, PTX3, PUM3, PXDNL, PYROXD1, QKI, QRFPR, RAB11FIP4, RAB12, RAB28, RAB38, RAB3B, RAB3C, RAB3IP, RAB44, RAB4A, RAB7A, RAC2, RAD51AP2, RAG2, RALYL, RAMP1, RAP1GDS1, RAP2B, RAPGEF1, RAPGEF2, RAPGEF4, RAPGEF6, RAPSN, RARB, RASA3, RASAL1, RASGEF1B, RBBP8, RBFOX1, RBM19, RBM20, RBM22, RBM33, RBM38, RBM43, RBM44, RBMS1, RBPJ, RCAN2, REDIC1, REEP3, REG3G, RELN, REPIN1, REPS2, RERE, RERG, RFC3, RFPL4B, RFX6, RGS13, RGS17, RGS18, RGS2, RGS3, RGS5, RGS7, RHBDD1, RHCG, RHOBTB3, RHOD, RHOH, RIMBP2, RIMS1, RIMS2, RIOK2, RIOK3, RIPK2, RIPK4, RIPOR2, RND3, RNF123, RNF148, RNF150, RNF186, RNF217, ROBO1, ROBO2, ROPN1L, ROR1, RORB, RPA4, RPE, RPH3A, RPL39L, RPP25, RPRM, RPS3, RPS6KA2, RPS6KA3, RPS6KC1, RREB1, RSPH14, RSPO2, RSRC1, RSU1, RTN1, RTP4, RUFY4, RUNX1, RUNX1T1, RWDD3, RXRA, RXRG, SALL3, SASH1, SATB2, SAXO6, SBK2, SCARA5, SCARB1, SCCPDH, SCEL, SCMH1, SCML4, SCN3A, SDC1, SDHAF1, SDHAF3, SDK1, SDK2, SEC14L1, SEC16B, SEL1L, SELL, SEMA3D, SEMA3E, SEMA5B, SEMA6A, SEMA6D, SENP7, SEPTIN3, SERINC5, SERP2, SERPINB7, SERPINE2, SESTD1, SETBP1, SETMAR, SEZ6L, SGCZ, SGO1, SGSM1, SH2B2, SH2B3, SH2D4A, SH2D4B, SH3BGRL, SH3BGRL2, SH3BP5, SH3BP5L, SH3GL2, SH3PXD2A, SH3RF1, SH3RF2, SH3TC2, SHB, SHBG, SHISA4, SHISA6, SHOX2, SHQ1, SHROOM4, SIK3, SIPA1L2, SIX5, SKI, SKOR1, SKOR2, SLC14A2, SLC15A2, SLC15A4, SLC16A5, SLC16A7, SLC17A6, SLC19A1, SLC19A2, SLC1A5, SLC20A1, SLC25A36, SLC25A46, SLC28A1, SLC30A8, SLC35B3, SLC35D3, SLC35D4, SLC35F2, SLC35F3, SLC35F5, SLC35G2, SLC36A4, SLC39A10, SLC39A8, SLC44A1, SLC44A3, SLC4A5, SLC51A, SLC6A1, SLC6A15, SLC6A6, SLC7A1, SLC7A8, SLC8A1, SLC8A3, SLC9A8, SLC9C2, SLC9D1, SLCO1A2, SLCO3A1, SLIT3, SLITRK1, SLITRK6, SMAD1, SMAD3, SMAD6, SMARCA2, SMARCA4, SMARCAD1, SMARCB1, SMARCE1, SMC2, SMCO4, SMIM21, SMIM31, SMYD2, SMYD3, SNAI2, SNAPC3, SNN, SNX16, SNX18, SNX7, SORCS1, SORCS3, SOWAHB, SOWAHC, SOX1, SOX11, SOX14, SOX17, SOX2, SOX3, SOX4, SOX9, SP3, SPACA9, SPAG16, SPANXN1, SPANXN3, SPART, SPATA16, SPATA18, SPATA19, SPATA31D1, SPATA6, SPATA9, SPDEF, SPDL1, SPHKAP, SPINK4, SPNS2, SPOCK1, SPOCK3, SPOPL, SPRY1, SPRY2, SPRY4, SPTLC3, SRD5A2, SRFBP1, SRGAP1, SRI, SRPX, SRRM4, SSBP3, SSTR1, SSTR4, SSU72, ST3GAL1, ST3GAL4, ST6GAL1, ST6GAL2, ST6GALNAC3, ST6GALNAC5, ST8SIA1, ST8SIA4, STAB2, STAC, STARD3, STARD8, STC1, STC2, STEAP1B, STEAP3, STIM2, STK10, STK17A, STK26, STK32B, STK39, STMN4, STN1, STPG3, STRAP, STRIT1, STX6, STXBP5L, SUCLG1, SUCLG2, SUCO, SULF1, SULF2, SUN1, SYBU, SYNE3, SYNGAP1, SYNPO, SYT10, SYT4, SYT6, SYTL1, SYTL5, TACR3, TAF1L, TAF9B, TAFA2, TAFA3, TAFA4, TAS2R42, TBC1D10C, TBC1D16, TBC1D2, TBC1D32, TBC1D4, TBC1D5, TBCD, TBCEL, TBL1XR1, TBX18, TBX2, TBX3, TBX4, TCERG1L, TCF4, TCF7, TCF7L2, TCN2, TDRD3, TDRD7, TEAD3, TENM2, TENM3, TENM4, TENT5A, TENT5D, TESC, TET3, TEX10, TEX29, TEX47, TFAP2B, TFAP2C, TFEC, TFG, TFR2, TGFA, TGFBR2, TGOLN2, THBS2, THSD7A, THSD7B, THY1, TIAL1, TIAM2, TIGD2, TIGIT, TIMD4, TIMP3, TINAG, TIPARP, TLE3, TLE4, TLR4, TMC1, TMED3, TMEFF2, TMEM100, TMEM117, TMEM131L, TMEM132B, TMEM132D, TMEM14A, TMEM14C, TMEM154, TMEM158, TMEM17, TMEM170B, TMEM174, TMEM182, TMEM190, TMEM222, TMEM232, TMEM260, TMEM44, TMEM72, TMIE, TMPRSS11B, TMPRSS11F, TMPRSS6, TMPRSS7, TMTC2, TMTC3, TMX3, TMX4, TNFAIP3, TNFRSF11B, TNFSF13B, TNFSF9, TNIP3, TNP1, TNR, TNRC18, TNS1, TNS2, TNS3, TNS4, TOGARAM1, TOGARAM2, TOM1L1, TOP1, TOP2B, TOR1AIP2, TOX, TP53AIP1, TPD52L1, TPH2, TPK1, TPM2, TPO, TPST2, TRABD2B, TRAM2, TRAPPC10, TRAPPC12, TRAPPC3L, TRAPPC9, TRAT1, TRDN, TREM2, TRIB1, TRIB2, TRIM15, TRIM29, TRIM32, TRIM42, TRIM43, TRPA1, TRPC7, TRPM3, TRPS1, TSEN15, TSHZ2, TSLIG3A, TSPAN5, TSPAN8, TSPOAP1, TSPYL6, TSSK4, TTC14, TTC29, TTF2, TTN, TUSC1, TWIST1, TXLNB, TXN2, TXNDC2, TXNL1, TXNRD1, TYR, TYRP1, UACA, UBA1, UBE2E2, UBE2H, UBE2V2, UBIAD1, UBR4, UBXN2B, UGT1A9, UGT2A3, UGT8, UIMC1, UNC5B, UNC5D, UNC79, UPP2, UQCC2, UQCRFS1, USP12, USP13, USP15, UST, UTP18, VANGL2, VAV3, VCAN, VCL, VEGFA, VEGFC, VGLL2, VIM, VIPR2, VRK1, VRK2, VWA3A, VWC2, WASL, WDR11, WDR4, WDR72, WDR75, WFIKKN1, WSB1, WWP1, XDH, XIAP, XIRP2, XPNPEP1, XRCC4, XXYLT1, XYLT1, YAE1, YPEL2, YTHDC2, YTHDF3, YWHAB, YWHAQ, ZAN, ZBBX, ZBTB34, ZBTB38, ZBTB7C, ZC3H11A, ZCWPW2, ZDHHC11, ZDHHC6, ZEB2, ZFAND3, ZFAT, ZFC3H1, ZFP1, ZFP36L1, ZFP42, ZFPM2, ZHX2, ZIC2, ZIC3, ZMAT3, ZMAT4, ZNF174, ZNF267, ZNF277, ZNF280D, ZNF281, ZNF362, ZNF385B, ZNF385C, ZNF385D, ZNF407, ZNF462, ZNF502, ZNF516, ZNF560, ZNF573, ZNF587, ZNF608, ZNF621, ZNF649, ZNF691, ZNF703, ZNF765, ZNF804A, ZNF91, ZNHIT6, ZSCAN18, ZSCAN20, ZSWIM2
